Paper: PMC12475495
Source: Rummagene, which extracts columns of genes from supplementary tables. Genes are given as human symbols even where the study used another organism, and not in the table's order.

Column: 41598_2025_18267_MOESM12_ESM.xlsx-Sheet1-Supplementary_Table_1_The_gene_list_of_lysosome-dependent_cell_death_genes
Genes (214): CTNS CLTC MANBA AP1S2 TPP1 IDUA LIPA GNPTAB STXBP2 LYN BLK CTSF GNPTG CTSC CTSG IL13 RAB3A CD68 AP3D1 CD300A SUMF1 FGR GM2A CLU GUSB PIP4K2A SNX16 MCOLN1 S100A13 SNAP23 ATP6V0A4 CTSZ KIT PLEKHM1 GALC LAMP2 RAB7A CHGA ZFYVE16 SYTL4 NAPSA GNS NDEL1 CTSH ATP6AP1 IGF2R ARF1 BTK RAB34 AP3S2 LGALS9 HDAC6 NCOA4 PTGDR GGA2 GLB1 UNC13D PTGDS DNASE2B DNASE2 PDPK1 TMEM106B VAMP7 FTH1 PIK3CD SNX4 ENTPD4 AP1S3 AP3B1 PSAPL1 FER MFSD8 PSAP SLC11A2 LAMTOR1 TFEB FUCA1 GCC2 SQSTM1 GAB2 GLA MAP6 CTSV FLCN PIP4K2B ATP13A2 ATP6V0A1 HYAL1 VPS33A PPT1 MYH9 LAPTM4B CTSB MRGPRX2 AGA ABCA2 CTSO PPT2 IL13RA2 RUBCNL FTL LAMP3 ADGRE2 ARSG KIF1B ASAH1 SORT1 SNAPIN AP4S1 AP1B1 HPS6 CTSA AP1S1 NAGLU VPS33B IDS HSPA8 GGA1 AP3M2 GATA2 CLN3 PLA2G3 TSLIG3A NR4A3 PLEKHM2 LGMN FES SPAG9 NPC2 CLN5 SMPD1 LRRK2 DEF8 AP4E1 CTSS STXBP1 LAMP1 HEXA GALNS SLC11A1 SPHK2 NEDD4 HGS VPS4A CLTA AP1M1 CD63 CTSL HEXB HMOX1 CTSK CD84 ATP6V0A2 IL4 PIP4P1 CLTCL1 NPC1 ABCB9 MAP1LC3A AP3B2 CLTB CD164 VAMP8 NAGA GAA PLA2G15 ACP2 MILR1 CPLX2 AP3M1 PIK3CG ATP10B ATP6V0C GBA1 NEU1 IL4R NAGPA ATP6V0B ARSB SGSH M6PR SCARB2 GGA3 AP4M1 LAT CBL SORL1 ARSA ACP5 HGSNAT ATP6V0D2 AP1G1 CTSD AP1M2 ATP6V1H SYK PIK3C3 LAPTM4A FOXF1 AP3S1 MAN2B1 CTSW LAPTM5 CLNK ARL8B TCIRG1 CTSE KXD1 ATP6V0D1 LAT2 MT3 SLC17A5 AP4B1 RAC2

Column: 41598_2025_18267_MOESM13_ESM.xlsx-Sheet1-Supplementary_Table_2_Identification_of_differentially_expressed_genes_between_LDCD_molecular_subgroup_A_and_B
Genes (468): GPR160 HSD17B2 TWIST1 BTNL8 PXDN PTGIS TRPM6 KRT20 NRARP CES3 C5orf46 SLC9A3 MRC1 CDHR1 PRELP SPP1 TGFB3 EGR2 CCN4 MRAP2 COLEC12 C5AR1 MB CD109 SFRP2 B4GALNT2 CCL11 MYH10 FSCN1 PBLD FBLN2 CTSE GUCA2A CDHR2 NR3C2 SGK2 CLDN23 AGR3 FABP4 VSIG2 COL6A3 SLC26A3 COMP VSIG4 UCHL1 MUC4 TFF1 C11orf86 TIMP2 MEIS2 C1R LGALS4 SLC13A2 PLA1A PKIB FABP2 AEBP1 TRIB2 AHCYL2 PHGR1 RAMP1 NXN IFI6 SPINK4 AQP8 PARM1 SYNC MUC2 S100A4 UGT2B15 GBP1 CXCL10 SERPINE1 CCDC80 IHH REG4 TAGLN SST RETNLB CA4 DEFB1 GCNT3 COL8A2 LOX AKAP12 FXYD6 AKR1B10 SLC28A2 CLCA1 TMEM37 B3GALT5 UGT2B17 FCER1G VIPR1 AHNAK2 FCGBP CLCA4 TNFRSF17 THBS2 CCN2 LRRC31 COL16A1 MARCO OLFML2B NKX2-3 COL12A1 SPHK1 DPT CAPN9 SI TMEM54 MUC12 CASQ2 EDN3 CALD1 PLXDC2 GBP2 NRP1 REG1B VAV3 LY96 TNFSF4 MT1G NXPE1 L1TD1 MOGAT2 PIGZ ALDOB HOXB13 TRPA1 COL1A1 MSR1 CILP DUSP4 ATOH1 CDHR5 G0S2 HSD11B2 CLDN3 REG1A SELENBP1 OLR1 NHERF4 GUCY2C RAI14 GCG NXPE4 COL5A2 ACVRL1 CASP5 DPYSL3 APOC1 PADI2 TUBAL3 STC1 HEPACAM2 TNFSF13B PNMA2 IFI44L CES2 IFIT3 SERPING1 DACT1 HMGCS2 LMOD1 PRAC1 CA1 CDC42EP5 HSD11B1 FCGR2B CA2 NIBAN1 AOC3 TMEM45A TNNT1 COL5A1 CXCL11 ADTRP TSPAN7 ATP2A3 VGLL3 MOGAT3 HHLA2 B3GNT7 CLDN8 PRR15 C7 C3 CPXM2 BST2 SLC3A1 PLK2 FOXF2 SLC51B BCL2L15 LAMB2 MS4A12 LDHD BEST2 TRNP1 SPDEF TFF3 AOC1 ITM2C COL8A1 PAQR8 KIF26B BCAS1 ECM2 ZNF532 NRP2 C1orf162 ISM1 SCARA5 FAM3D AKR1C3 GPT RHBDL2 CRYAB MAOA MEP1A LCN2 FERMT2 DUOXA2 SAMD13 DMBT1 GREM1 GFPT2 MUC1 FAP ZBTB7C PRNP PCK1 MNDA SLC2A3 COL6A2 ITLN1 MGP COL11A1 GGT6 DHRS9 CHP2 MAFB UBE2E2 CHST5 TFPI2 MSRB3 WWTR1 OGN TSPAN1 COXFA4L3 CCL28 IFI16 HSPB8 CALB2 CFL2 ST6GALNAC1 SPARCL1 SPINK5 BCHE CXCR4 CKB CHGB AGT DUOX2 WASF1 CXCL12 FNDC1 BGN RBP2 ELAPOR1 SLC16A9 CLEC5A TNC HOXC6 GPA33 APOD GPR15 CXCL9 SLC44A4 ATP10B CA7 HRCT1 DDC PI3 PDLIM3 FLNA ADH1C ADAM12 MT1M PKD2 SULT1B1 SMIM24 ENO2 CEACAM7 TINAG COL10A1 MMP9 SRPX NAT2 SYNPO2 DPYSL2 ACE2 ID1 APOE GDPD2 TNFAIP6 PIGR ITGA5 GPNMB KCNE4 FRMD6 IGLL5 CXCL14 CTHRC1 NOX1 REG3A CCN1 DEFA6 FSTL3 ITGAM SCNN1B LCN15 CYP1B1 GPR15LG CNTN3 GXYLT2 SCGB2A1 PLA2G2A TIMP1 PPP1R14D SYNM CD163 ITGBL1 CDX1 CRISPLD1 CWH43 SOWAHA INHBB GAS1 ISX BCL6 CTSL SPINK1 IGFBP2 SULF1 PGCKA1 LEFTY1 FFAR4 KLK1 GPX8 SLC6A14 ENTPD5 DDR2 SACS NOX4 ICAM1 LRRC19 MYO1A FN1 MFAP5 FABP1 SLC39A5 SFRP4 ISLR NCF2 UGT2A3 EFNA2 PLN IL6 AMN FAM3B GBP5 GLIS2 AQP9 KLF4 ADAMTS2 DENND5A ASCL2 COL3A1 DES CHGA CDH11 PDGFRL CFH ARL14 COL1A2 INHBA DHRS11 VCAN THBS4 SERPINF1 CFI SLIT2 MXRA7 CLU NEXN SPOCK1 CHRDL1 LGALS2 AIFM3 MAP1B MADCAM1 LYPD8 TPSG1 COL15A1 AKAP19 TFCP2L1 LRATD1 CDX2 NNMT SPARC HTR2B RAB31 CLC XDH TREM1 CNN1 BTNL3 DNASE1L3 MXRA5 INSL5 ZG16 LUM DPEP1 PYY BCL2A1 VEGFC GDPD3 NUAK1 ARL4C TLR2 PRRX1 PPP1R14C A1CF TNS1 MATN3 POSTN SLAMF8 PNLIPRP2 APOBR ASPN GUCA2B CDH17 CSGALNACT1 CD177 EPYC DEFA5 HEG1 QPRT MMP28 CFTR RNF186 ANGPTL1 OLFM4 SLC26A2 SLC4A4 MYH11 CA12 PLAC8 ADAMDEC1 FBN1 TBX10 BCAT1 TREM2 CCL18 ANTXR1 B3GNT6

Column: 41598_2025_18267_MOESM14_ESM.xlsx-Sheet1-Supplementary_Table_3_Identification_of_differentially_expressed_genes_between_LDCD_molecular_subgroup_A_and_C
Genes (222): P2RY14 CTSE PPP1R14A SLC13A2 KRT20 CLCA4 BEST2 MS4A12 CLDN8 XDH DHRS11 FOXF2 FBLN5 CLDN5 ALDOB GPT OLFML3 GPR15LG LYPD8 SLC51B HSD17B2 SPON1 C1S MOGAT2 CPA3 RSPO3 ADAMDEC1 CDA IGLL5 MYL9 CA7 TPSB2 VIP CD52 CD177 MYH11 AKAP19 SI ANPEP CLU AKR1B10 FKBP1B ADRA2A GPX3 CRYAB DMBT1 GCNT3 MEP1A MZB1 SLCO2A1 TAGLN AOC1 PHGR1 CD79A SLC4A4 MT1E SYNPO2 CDKN2B COXFA4L3 SFRP2 MAMDC2 B3GNT6 MT1F GBA3 SLC26A3 CLEC10A ACKR1 CCL19 GUCA2B MADCAM1 CLCA1 AOC3 NPY1R AQP1 PYY HSPB6 SPINK4 FDCSP ST6GALNAC1 MFAP4 SPARCL1 ELN CLC TAC1 DEFA6 BEX4 ATP2A3 CTSG DHRS9 TNFRSF17 DNASE1L3 CD27 EPB41L3 PLAC8 UGT2B15 LGALS2 FBLN1 TFPI2 PCSK1N HSD11B2 CD1D STMN2 MT1G REG1A BTNL3 TSPAN7 MAGEA6 ADTRP C11orf86 CPE CLDN23 TPSAB1 ITLN1 A2M NKX2-3 OLFM4 FCGBP PTGDS SCNN1B EMILIN1 ISX BCAS1 MPEG1 EDN3 NDN CCL21 SELP BTNL8 FOXF1 PI3 B4GALNT2 SYNM CA4 WFDC1 CNN1 CCL13 SLC9A3 NXPE1 LMOD1 DUOXA2 PLAT HEPACAM2 CHRDL1 RARRES2 CHP2 TCF21 GREM2 MRGPRF MAB21L2 GCG ACTG2 CA2 HBB DEFA5 PCK1 C1QC ZG16 REG4 CH25H PKIB UGT2B17 MUC12 SCGN GUCA2A NXPE4 CCL11 SPINK5 B3GALT5 DERL3 CHGB LDHD CHGA SCGB2A1 REG1B CCL28 VSIG2 PRAC1 MUC4 CDHR5 CCL2 INSL5 FOLR2 ITM2C B3GNT7 GREM1 SST DUOX2 SRPX CXCL14 MMP28 FHL1 DES TBX10 PIGR PLA2G2A CEACAM7 ST6GALNAC6 CA1 IGFBP5 PADI2 RETNLB CHRDL2 AQP8 PODN FABP1 SLC26A2 TPSG1 MT1H ADH1B MT1M C1QB MUC2 HMGCS2 ENPP2 CFD CLIC6 UGT2A3 ADH1C LEFTY1 SCARA5 F13A1 MALL

Column: 41598_2025_18267_MOESM15_ESM.xlsx-Sheet1-Supplementary_Table_3_Identification_of_differentially_expressed_genes_between_LDCD_molecular_subgroup_B_and_C
Genes (801): HCST IGFBP5 CASQ2 AKR1B1 LSP1 HOPX CCL8 ITM2A MYOCD CD163 PNMA1 SPHK1 PTGDS HAPLN3 AIF1 CHI3L1 MCEMP1 ANGPTL1 XK DIP2C KCNJ8 CXCL9 MMRN2 BCAT1 CTHRC1 KANK2 LIX1L MRC1 SFRP2 OSMR MFGE8 NAP1L3 CYYR1 VWF TIMP1 SLFN11 EGFL7 MMP14 GYPC PDLIM7 NRP2 LDOC1 SPOCK1 PDZRN4 LCP1 TYMP TCF4 RNF186 PPP1R3C CD109 DDC HLA-DMB TSHZ3 HSPB7 MOXD1 GPC6 CMTM3 ADAMTS12 SMOC2 DBN1 IL1R1 S100A4 PLAT COL3A1 FGFR1 NCF1 RSAD2 RRAD COL18A1 CPVL BST2 LY96 HLA-DMA TPM2 ITGAX CCL21 SCARA3 C5orf46 GABARAPL1 COL1A2 TREM1 ISM1 DUOX2 MRAS COL4A2 LGALS1 ZNF521 FN1 TIE1 IFFO1 FILIP1L CNN1 NOTCH3 SPARC DNAJB5 LIMS2 CFTR ITGA7 VAMP5 PRICKLE2 CSF1R RGL1 NUAK1 EFEMP1 F13A1 FHL3 MCAM LAYN MFAP4 GNB4 TNC IFI6 LST1 CSRP1 RGS19 C1QB CYRIA HMCN1 CYBRD1 FSTL1 CLCA1 CTSF LRATD1 DPYSL3 BASP1 ASPN PRAC1 BCL2L15 TLR2 WIPF1 HLA-DQB1 CEACAM7 MYL9 RERG ZNF532 FLNA PALLD TUBB6 IFI44L PLCB4 CPXM1 PRKD1 STAB1 CCN2 SLC43A3 CAV1 GPC1 QKI RAMP1 TAC1 TNFSF13B COL8A1 ICAM1 PLXDC2 ZEB2 PLEK LILRB1 CD300LF HOXC6 THBS4 CNRIP1 COL8A2 GIMAP4 RAMP3 LTBP2 GPR160 BOC RHOJ C1S CFL2 CFH ACTG2 CLDN5 NXN PIGR PTGIS MEF2C TGFB3 COL16A1 HCK SERPINE1 CYP1B1 MT2A VAV3 KLHL5 ASB2 PALMD LAMP5 TNS1 MMP19 LAMB2 IL10RA CD53 PLXND1 GLIS2 LRRC19 C1QA C3 COL5A3 SERPINF1 UBE2E2 IFI16 AKAP12 RARRES1 EDNRA LBH RAI14 RASSF2 FPR3 SORBS1 ECSCR CD86 ITGBL1 SYNM MEP1A TSPAN2 ABLIM3 CLMP DES C3AR1 BNC2 TMEM119 FBLN2 ARMCX2 NDN THBD C1QC SECTM1 PLIN4 DNAAF9 HTRA3 ITLN1 TMEM200B EFEMP2 CD37 SLC16A9 EPYC ZNF331 PPP1R18 FLNC MARCO HLA-DOA GPNMB CSRP2 PLN HTRA1 RASL12 POSTN GAS1 C1orf162 FOSB SLA MYH10 NEXN BCL2A1 CPE COL15A1 THEMIS2 OLFML3 ARHGAP30 APOD SGCA CDHR1 BCHE CD248 ZBED2 PODN ARHGEF25 LTF TSPAN18 AHNAK2 GZMH SLIT2 IGFBP7 TRIM22 HLA-DRA NFATC1 GLT8D2 DAPK1 TIMP3 C14orf132 CHST15 SULT1B1 TREM2 PTGS1 FABP1 LTBP3 FDCSP MNDA FCN1 C8orf88 KCTD12 LILRB2 AEBP1 CPA3 FAM20A PRICKLE1 MAGEH1 MYADM DCN TMEM45A PILRA APOL3 CFD TRPV2 VSIG4 SPINK1 CHST11 MS4A6A FBXL7 RAB31 AXL SMARCA1 PDPN IFIT1 CBX6 LILRB4 COL5A1 PDGFRL CRABP2 RDX RGMA GPX8 MFAP5 CDH2 ROBO1 S100A8 OGN ROR2 SLAMF8 CD40 TNFSF4 IGFBP3 SPI1 MMP9 MAMDC2 MYLK PRIMA1 PLTP ACE2 LCN2 CILP WWTR1 CLEC5A ZCCHC24 STMN2 CD93 HOXB2 ARHGEF17 SYT11 ATP1A2 LOX ANXA6 FCGR2A ANGPTL2 SELPLG CLIP3 NOX1 CCL28 IGFBP6 CPXM2 MYO1F ITGAL DPT NCF2 CXCL14 PTPRC DACT1 GPX7 PLA2G7 ECRG4 SLIT3 IL4I1 MS4A7 C7 NCKAP1L VIP TYROBP TLR1 CD74 NKG7 COL6A3 MEDAG PRNP C11orf96 CXCL10 HLA-DPB1 HSD11B1 JAZF1 SLC16A2 STOM KCNMA1 TRIB2 CLIC4 COX7A1 LY6E FCER1G AKR1B10 PALM MT1E FCGR3B ARL4C TACR2 TCEA2 HTR2B TMEM140 C1R GLI3 PCOLCE SYNPO2 FPR1 GJA4 S1PR1 TTC7B CPQ GBP1 RARRES2 CCL18 CCL5 SLC15A3 PLEKHO2 SASH3 TSPAN4 CCDC8 BNIP3 DOK2 MITF AQP9 ELN PLEKHO1 FMOD GJA5 HSPB6 COLEC12 MRGPRF CD14 PDGFC GBP2 SELP ACTC1 HAND1 KCNMB1 CDH5 ITGA5 BCL6 SNAI2 ECM2 MEIS2 OLFML1 ENPP2 UCHL1 SH3BP5 FYN HLX STEAP4 LRRC32 DPYD CCL4 NXPE4 S100A9 TCEAL2 DUSP1 VGLL3 SERPINH1 SYNC ISLR KIF26B GEM MEOX2 SDC2 MPEG1 ZFPM2 RASSF5 IGFBP4 GPA33 CLEC2B CXCL13 PGM5 GPR15LG TPSB2 PLA1A SYNDIG1 EVL MN1 NOX4 MS4A4A OLR1 KCNE4 LMOD1 EHD2 RGS2 LYVE1 MEIS1 LRRC15 SFRP4 FIBIN ATP2B4 TSC22D3 GIMAP7 FBLN5 MMP2 MYH11 CCL2 KRT20 OLFM4 TIMP2 MFAP2 GMFG GZMK GPX3 FBN1 CLEC10A THY1 EVC TPSAB1 GREM1 LAIR1 L1TD1 GUCY2C GAS7 IRAG1 MRC2 VAT1 ANTXR1 HOMER3 POPDC2 G0S2 ATP8B2 CLIC2 INHBB NID2 FNDC1 ADAM12 CYS1 PPP1R14A FOLR2 EGR2 HSD17B6 KLF2 RFTN1 FBLN1 ACP5 ALDH1A3 STC1 MAP1B EVI2B EGR3 CAV2 MPDZ CRISPLD2 BGN ALOX5AP COL4A1 S1PR3 SLC26A3 DENND5A COL14A1 C2CD4A APOE TCEAL7 CNTNAP1 PXDN C3orf80 PKD2 AKT3 ARHGAP9 HLA-DQA1 GPR183 COL6A1 AOC3 ETS1 MSRB3 PDLIM3 ADAMTS1 OLFML2B THBS1 NIBAN1 ADH1B SCG2 HCLS1 FABP4 CCDC80 HLA-DPA1 ARHGEF6 ITGB2 JAM2 CACNA2D1 FGL2 MAOB TAGLN LUM SGK1 TWIST1 PTPRM IL6 LAPTM5 PBX3 MAFB DUOXA2 SELENBP1 CSF3R CCR1 CDH11 GBP5 SPON1 TUBA1A SRGN KLK6 TSPYL5 CYBB CHRDL2 HMGCS2 THBS2 PPP1R14D COL12A1 SELL FCGBP BTK CERCAM CCDC69 CRYAB C1orf54 RBPMS2 PDGFRB FBXO32 MLLT11 LRRC31 SIRPA CD52 IFIT3 HAVCR2 CTSB HSPG2 LTBP1 INHBA PRRX1 GGTA1 DPYSL2 CSF2RB CCL20 DACT3 RAI2 NRP1 PHLDB2 EFS VCAN FERMT3 CALD1 FAM107A FAM3D GNG11 AMOTL1 SGCE CALHM2 PHLDA3 DDR2 GIMAP6 CCL13 TPST1 CHRDL1 PECAM1 NGFR CHST3 DYSF MAP7D1 EVI2A CST7 SPP1 ENG EML1 EMILIN1 TGFB1 MSR1 RCN3 GNAI2 COL6A2 SLC24A3 RBMS1 VCAM1 SIGLEC1 ISG15 MXRA5 BEX4 HK3 TBC1D9 ADIPOQ FRMD6 TGFB1I1 RCAN2 CHRNA3 ACKR1 CCN1 HEG1 SLC11A1 CLIP4 CAP2 FHL1 A2M PDLIM4 TSHZ2 APLNR FSTL3 FERMT2 CALCRL GJA1 SFRP1 SULF1 CRISPLD1 JPH2 FAP NR3C1 COMP GLIPR2 MAB21L2 CLU CXCL12 VEGFC PMP22 APOC1 CCL19 JAM3 TMOD1 MSN LOXL1 PLAU FXYD6 SPARCL1 FSCN1 NXPE1 GFPT2 MGP NNMT RSPO3 PCDH7 MXRA8 MAP1A SLC2A3 CRIP2 CXCR4 FGR TMEM47 FAM20C TCEAL3 C5AR1 SELE PRELP COL1A1 AGTR1 ARMCX1 GADD45B MXRA7 GPR68 CFI STON1 ACTA2 CCN4 COPZ2 GGT5 MT1M COL10A1 TNFAIP6 COL11A1 GRM8 DAAM2 CTSK RBP7 CTSL KLHDC8B ITGA11 GIMAP8 HSPB8 CLEC11A PLAAT4 PDE2A FCGR2B SRPX DCHS1 SEMA3G CALB2 RCSD1 SSC5D CCL11 ADAMTS2 CLC ITGAM CLEC14A AIFM3 CDKN1C SCARF2 COL5A2 DOK5 IGF1 SERPING1 CD36 CTSG EPB41L3 VIM LY86 PTAFR AQP1 EMP3
